Paper: PMC11513839
Gene lists read by software from the paper's tables and supplementary files (Rummagene). Names were converted to human gene symbols, whatever the organism studied; row order is not kept.

Column: mmc3.xlsx-Sheet1-Gene
Genes (295): ABHD11, ACAA1, ACTN3, ADCY7, AIFM2, AK7, ANKK1, ANKRD24, ARHGEF25, ARHGEF33, ARID3C, ARL6IP5, ATAD3C, ATP6V1E2, ATR, BARD1, BBS12, BCLAF1, BLM, BMX, BRCA1, BRCC3, BRD4, C17orf107, C19orf18, C2orf72, C5, CACNA1G, CATSPERB, CBLN3, CCDC110, CCDC166, CCNK, CD200R1, CD24, CD99L2, CDC5L, CDC73, CDHR2, CDHR3, CDK10, CDK12, CDK13, CDK20, CDK9, CDNF, CDRT4, CDX1, CEACAM19, CFAP206, CFAP263, CFAP44, CFAP54, CFAP70, CHMP2A, CHRND, CHST5, CLK1, COL28A1, COX7B2, CPEB1, CPSF6, CPSF7, CSTF2, CSTF3, CYP7A1, DDB2, DEGS2, DHX58, DNAH1, DOK3, DOK4, DOK7, DQX1, DRAM2, DRC9, DRD4, DRICH1, EHHADH, ELAVL1, ELAVL2, ELAVL3, ELAVL4, ELL2, ELOA, ELOA2, EPHX3, ERCC1, ERCC4, ERICH6, EWSR1, F10, F7, FANCD2, FANCI, FBXL13, FBXW10B, FCRL6, FGF8, FSCN3, FUT7, GARIN1B, GDPGP1, GNG4, GOLT1A, GPC5, GPR143, GPR152, GPR45, GTF2B, GUCA1B, H2AJ, HERC6, HGFAC, HNF4G, HNRNPD, HNRNPU, HOXA4, HSD17B8, HSF2BP, IFT70A, IGFL4, IL11, IPPK, IQCK, IQCN, ITPA, IWS1, IZUMO1, KCNAB3, KCNV2, KNTC1, LAG3, LASP1, LRRC17, LRRC23, MAMDC4, MAP2, MAP4K4, MDC1, MEF2B, MFRP, MGMT, MLANA, MLN, MMS22L, MROH6, MRPL24, MRPL53, MSH5, MSLN, MUC20, MUS81, MYC, NABP1, NBPF3, NCAPD2, NEK11, NEK9, NOVA2, NOXRED1, NPHP1, NSF, NUDT21, OGG1, OMA1, OR2A14, ORC3, ORMDL2, OSBPL5, PABPN1, PAK1, PAXIP1, PCDHB12, PCGF1, PEPD, PEX6, PHETA2, PIGM, PIN1, PIP5KL1, PJVK, PKD1L3, PKHD1, PLAC8L1, PM20D1, PMFBP1, PNKP, POLN, POLR2B, PPEF1, PRELID2, PROX2, PRPF4, PRPF40A, PTBP1, PTGS1, RBM17, RBM39, RFC4, RFC5, RFPL1, RHO, RIN1, RNF212B, RNPS1, RPL14, RPL37A, RPRD1A, RPRD2, RPS14, RRAGA, RRS1, RUVBL1, RXYLT1, SAPCD1, SBSN, SCAF4, SDC4, SERPINE3, SF3B1, SIX1, SLC13A3, SLC25A11, SLC6A6, SLC7A9, SMARCC2, SMUG1, SNAPIN, SNRNP70, SNW1, SPA17, SPACA4, SPATA17, SPRYD4, SRPK2, SRRM2, SRSF2, SUPT16H, SUPT5H, SUPT6H, SYT2, TAF10, TAP2, TAS1R3, TAS2R3, TAS2R4, TAS2R5, TCEA1, TCP10L, TDP1, TERF2, TEX22, THADA, TLCD1, TM2D1, TMEM141, TMEM223, TMEM256, TMEM63C, TOP3B, TRIM24, TSACC, TSBP1, TSG101, TTC29, UCN, UFSP1, UPP1, USP17L7, VEPH1, VMO1, VPS51, WDR5B, WEE1, WNT3, WNT3A, XRCC1, YY2, ZC3H10, ZCWPW1, ZFP2, ZNF117, ZNF165, ZNF2, ZNF354C, ZNF362, ZNF404, ZNF425, ZNF546, ZNF606, ZRANB3, ZSWIM5, ZWINT, ZYG11A
